Source: Rummagene, which extracts columns of genes from supplementary tables. Genes are given as human symbols even where the study used another organism, and not in the table's order.

Genes (13): C1QA C4BPB CALCA CHI3L1 IFNG IL18 IL1A IL1B IL6 MIF PTX3 TNF TNFSF10
Column: 41591_2024_3426_MOESM3_ESM.xlsx-Supp_Table_15-Unnamed_0; 41591_2024_3426_MOESM3_ESM.xlsx-Supp_Table_16-Unnamed_0; 41591_2024_3426_MOESM3_ESM.xlsx-Supp_Table_17-Unnamed_0; 41591_2024_3426_MOESM3_ESM.xlsx-Supp_Table_18-Unnamed_0

Paper: PMC11922756
